Source: Rummagene, which extracts columns of genes from supplementary tables. Genes are given as human symbols even where the study used another organism, and not in the table's order.

Genes (6): RPS13, PLTP, LCAT, CETP, PIK3CG, SCARB1
Column: pone.0144494.s001.docx-0-Gene
Caption: TIB MOLBIOL (Berlin, Germany). Primer sequences, reporter probes, and qPCR conditions are given in **S1 Table**  Primer sequences, reporter probes, and qPCR conditions.(DOCX)  Click here for additional data file

Paper: PMC4675530
